Paper: PMC11674729
Source: Rummagene, which extracts columns of genes from supplementary tables. Genes are given as human symbols even where the study used another organism, and not in the table's order.

Column: cancers-16-04181.nxml-Table_3-Targeted_Antigen
Genes (5): CD19, CD22, CD33, TNFRSF17, TNFRSF8
